Paper: PMC5051928
Source: Rummagene, which extracts columns of genes from supplementary tables. Genes are given as human symbols even where the study used another organism, and not in the table's order.

Column: pone.0162220.s005.xls-common_694_15-Unnamed_2
Caption: Analysis of all the TB patients from this new dataset identified 927 genes (**S4 Table**)  Lists of 694 commonly expressed genes in the blood of TB and sarcoid patients as compared to healthy controls; unique TB genes and unique sarcoid genes expressed in blood as compared to healthy controls.(XLS)  Click here for additional data file
Genes (505): ALAS2 CGAS P2RY14 MYLK LGALS3BP BAMBI CMBL CA4 ZNF429 CALHM6 H4C3 SLC13A3 DTX3L GRIN3A MGLL PTGS1 ARHGEF10 FGF9 MS4A4A LYZ MELK CCDC15 TFDP1 SLPI CCR2 ZNF420 LAMP3 LPCAT2 APOL2 SMARCD3 ABLIM3 TMEM88 IFIT1 CEACAM1 OLFM4 C9orf72 PPP1R3B KCNMA1 SIRPG PROS1 PLSCR1 RAPH1 H1-0 TMEM263 ATP1B1 NLRC4 IFI35 LCN2 TMEM70 AIM2 LAP3 INSL3 TMEM144 COL17A1 TJP3 HP LILRB4 SLC6A12 MIX23 PAK2 SLC35D3 ZNF91 TAP2 FRMD3 MARCO CAMTA1 TNFSF13B TRIM7 DDX60L XK FOLR3 IFIT5 VAMP5 PF4V1 OASL KRT73 DCBLD2 MYOF MCTP1 CDR2L TCEA3 FANCL SAMD14 NR1I2 COXFA4L3 DDIAS PTPRC STAT1 AZU1 SHISAL2A CLEC4D ITGA2B MYL9 AXIN2 RPL9 FBXO6 ATXN1L HOMER3 ACSL4 HABP4 PARP14 LRRN3 CLSTN3 GNAT1 ZMYND15 BRWD1 ELANE PASK ANKRD22 RPS6KA3 SNX20 GAS6 RIOK3 BCAT1 TGM2 DHX58 GALM CLEC5A CXCL5 ISG15 H3C4 SELENOM ALDH6A1 OAS3 IFIT2 REPS2 NELL2 GPR141 HPCAL4 MSI2 MEFV GSTM3 MAP1A CENPK PTPRE SLC22A1 SIGLEC5 SPOCD1 TOR2A TMEM158 GSTM2 TXNDC5 RNF213 ACP5 TYMP KIAA0319L CD79A GOLIM4 NT5E MUC1 RNF135 APOL6 SCN9A LMNB1 SYTL4 ZKSCAN8 GBP5 MX1 LAMA5 MAK RAB20 LMTK2 TRAF5 EPSTI1 YOD1 LTF AMFR IGF2BP3 KCNJ15 GOLGA6B SELP NDN SLAMF8 TGFB1I1 FCAR APP ANKRD36 SCO2 CD38 NDUFAF3 MAP7 PRUNE2 TOP2A LY6E PARP9 CMPK2 PLA2G4C CD40 BMX PRKAR1A ACKR3 SAMD4A TREM1 PABPC1 TMEM107 APOL1 TRIM5 DEFA4 IL1RN CENPN EGF CETP DSC2 BEND5 ANO9 MEF2A TCF7 BATF2 CISD2 IRF7 PGLYRP1 CEACAM6 IRF5 DSC1 TSHZ2 TLR5 CLEC1B RNF180 CEACAM8 CD68 NAMPT MMRN1 GADD45G AKAP1 VNN1 PDE9A EIF2AK2 PRDM1 TNFAIP6 GREB1 DNAH6 CCRL2 CXCL10 RTP4 FBXO7 BPI MPO CASP4 DEFA3 FAM13A CREB5 ANXA3 MAGED2 PCLAF TOP6BL OPLAH SPP1 GK CD248 SEPTIN4 COG5 BEX1 SEC14L4 SLC22A16 PCSK6 ZDHHC19 ROCK1 TCN2 RETREG1 EEF1B2 SP140 CEP63 GM2A ASPRV1 DEFA1 LILRB1 SMOX PSTPIP2 OSM SIGLEC16 GIMAP7 CYP4F22 SERPING1 OLIG1 POU2AF1 MT2A L1TD1 TSEN15 IFIT3 SERINC5 GP6 GBP6 GBP4 GZMK CASP5 DEFA1B SECTM1 BPGM DSCC1 CD300C HERC5 C2 CHURC1 ARHGEF12 CCNB2 UTS2 NOD2 VAV3 COCH AFF3 CACNA2D3 LIPN TMEM51 CD40LG FBLN5 FOXO3B P2RY2 CD74 LILRA6 GBP1 PLA2G7 LDOC1 LRG1 ZNF540 PLOD2 CTNNAL1 GRAMD1B PSG9 ITGB3 SPNS3 H4C8 CCNJL TIFA ARL4A ANKRD9 KISS1R FHIT SIAH2 CARD16 SOCS1 GCH1 DDX60 CAMP ZNF573 OAS1 MLKL RNASE2 ANK1 LILRB2 CAV2 KLHDC8B KREMEN1 RAB6B HCAR3 CALML4 LOXL3 HLA-DPB1 JCHAIN FPR3 RPLP1 MAPK14 PXDN HOOK1 CAMK2D IL15 CR1 H2AC21 XAF1 CCL8 SOS1 IFI27 CDC14B GPR84 SUCNR1 DHRS9 PRRG4 GRAMD1C CACNA1E VWF RAP1GAP OTOF ABLIM1 ASGR2 RAPGEF1 FADS1 HES4 FCGR1A NSG1 ADM FOXP1 SAMD9L PARM1 VNN2 RIGI EVI2A ARRDC3 GPR68 KLF12 C1QB FAM241A CRIP2 MOV10 FHDC1 ECHDC3 GRB14 ATF3 SLC7A3 TMEM106B HOXA2 CDC20 TIMM10 ITM2A IFITM3 MT1G LIMK2 NFXL1 AQP10 SHOC1 TLE2 RFX4 MGAM MMP9 CFAP161 FCGBP ZNF681 H2BC18 ANKDD1A CEP15 SLC25A29 HOXC4 NFKBIZ C1QC NBPF1 RSAD2 IFI6 SLC26A8 IFI44L DENND1A VASH1 PDGFA FZD5 CD8B DPM2 PLAUR IDO1 ARG1 USP18 SLC8A3 PEAK3 RNASE3 CTSL SOCS3 PTPN20 OSBPL10 LHFPL2 CFB TRIM22 IFI44 LGALSL IL23A JAM3 OLR1 C1QA ITGA6 SMCO4 SEC14L5 CD274 EBF1 TRIM10 ETV7 SPIB KIAA0930 MARCHF8 HS3ST3A1 FCRL2 WARS1 KRT72 LCLAT1 MCEMP1 USP9Y SDK2 SERPINA1 LGALS2 DYSF UBE2L6 C3AR1 C14orf132 ZNF679 HCAR2 LILRA3 LILRA5 GPER1 SOD2 TM4SF1 GBP3 OAS2 BLK WASF3 NAIP MUTYH ACTA2 CLEC12A RHOBTB1 GYPB AHI1 FGFBP3 CIMAP1B MMP8 CR2 EEIG1 HKDC1 SPATS2L TRIM6 PRSS8 SLC16A10

Column: pone.0162220.s005.xls-unique_TBvHC_218-Symbol
Genes (143): KCND3 GATA2 MIGA1 CENPW KCMF1 TDRD9 FNIP1 DPCD TMCC1 CLIC3 PTGS2 RBPMS2 VAX2 XKR3 CACNB2 CREBBP OR52N2 H2AC17 CLEC18C SSPN NRG1 CDH2 TRIM9 TMEM176B CD8A HEMGN ERBB2 NTN3 E2F2 IGFBP2 VPREB3 MAX TMEM176A ORM1 BEND7 ELOVL4 GDPD4 AKR1C3 CCR3 ALPG SEMA3F FAM20C ZNF804A ARK2C ZNF23 CDK5RAP2 LARGE1 PRLR LBH TNNI2 CAPZA1 SFMBT2 TCP11L2 BOD1L1 CLEC10A PDCD11 S100A1 FGF13 SLCO3A1 ALPI S100A12 C4BPA CYP4F3 CNTNAP3B GPC5 IGFBP3 NTNG2 RORC TTC7B SPOPL BCL2L1 PLIN4 GTF2A1 HAGH NT5M DIXDC1 CLEC12B ANGPT1 TSLP CRACDL SLC28A1 TASL SERPINB7 LRIF1 CD160 RSPH9 TARP SLC11A1 ODF4 TECPR2 PTER ELOVL7 PTGDS FEZ1 AGAP1 ALDH5A1 RUNDC3A PDZK1IP1 NMUR1 CD19 OR2T12 DDX11 RPH3A GTF2I PAQR6 NR2C2 ARHGAP18 FCRL3 ANKRD34B TRPM4 H3C14 MS4A1 SPATA20 SLC12A2 EMB RUNX1T1 CPN2 CXCR5 TSPAN5 SULT2B1 NNAT ZBTB16 RWDD2B VSX2 DENND5B MATK SIGLEC6 FCRLA TMPRSS9 BCL2A1 LRP2BP HMOX2 COA3 TESC NALF2 TRIM23 FCGR3B SH2D1B DNAJC5G OR52K2 GATA3 CAPN12 GCC2

Column: pone.0162220.s005.xls-unique_SARCOIDvHC_174-Symbol
Genes (123): TAGLN PDGFRB MAP2K3 VSTM1 LTBP1 RBMS1 FOSB CTSG IL3RA OSBP2 C1orf116 PITHD1 TADA2A SLC7A5 HLA-DRB1 TRAK2 BNIP3L LMTK1 RNF182 CELA1 CCL23 AFMID GPR146 RETN TSPAN7 RTKN2 SLC6A9 ISL2 KANK2 NDUFV3 C17orf75 USP12 IL1R1 NFIX BEND2 SLC1A5 VAPA SPTB SLC14A1 CYP2S1 KEL TMTC3 CHTF8 TRIM58 DNAH12 TLCD4 ME3 RSPH10B SASH1 PTMA CA1 FECH HEATR1 OTX1 RPL3L TNS1 EIF1AY INKA2 RUFY2 MMP24 TENT5C CFAP298 OR2W3 HLA-DQB1 KLRC2 WWP2 EPB41 RAB3IL1 GMPR LAIR2 LIMS1 GPX3 CYP26B1 HLA-DRB4 TMTC1 RPS6KA2 MXI1 GNLY GTF2IRD2B CDKN1C NPRL3 TMOD1 HLA-DQA1 HEATR3 OR1J1 DIMT1 SCGB1C1 CHN1 IFIT1B CERKL SELENBP1 FOXO3 SIGLEC14 PI3 MAPK8IP1 PPDPF PDK4 FKBP8 KLC3 CABP5 KLF1 ZNF611 ENC1 THBS1 HMGB1 NOCT ALOX15 ATAD5 IKBKB GSDMA SLC4A1 GDPD1 CFD MS4A3 TMCC2 HEPACAM2 GZMH HPS1 RHAG MICAL2 NR1D2 GYPE CEBPE

Column: pone.0162220.s002.xlsx-TableS1-S1_Table_List_of_382_genes_from_Meta-analysis_of_TB_versus_Healthy_Controls
Caption: We recently published a 380 gene meta-signature (**S1 Table**)  Identity of 380 genes expressed in blood of active TB patients from metaanalysis distinguish active TB patients from healthy Controls.List of genes identified in earlier study [18] now by by hierarchical clustering of the dataset (healthy controls, pulmonary and extra-pulmonary TB patients only) revealed that this 380 meta-signature genes separate healthy controls from the majority of both pulmonary and extra-pulmonary TB patients.(XLSX)  Click here for additional data file
Genes (364): CXCR5 CEACAM1 CLEC12A TAP2 PML STK3 TSPYL2 F5 CLEC4E KREMEN1 GBP3 F2RL1 GPR68 MAP3K20 ELANE MYL9 GZMK CIMAP1B NECTIN2 PSG9 DSC2 TFPI SAMD4A MAP7 FCAR H2BC5 TRIM22 ANXA3 CEACAM6 TMEM158 OAS3 MYOF KIF1B MGAM SLC6A12 SPIB PLAUR PSMB9 NMT2 ASAP2 BLK TMEM144 SERPING1 KLF12 SERPINA1 TDRD9 CETP CASP1 SYTL2 VAMP5 CD274 CARNS1 DTX3L MMP8 CASP5 MAPK14 WDFY3 CD248 ROPN1L KCNJ15 RAB20 ITGB3 QPCT CXCR3 ITGB5 ITGA2B SLC26A8 BMX ACSL1 FAS ACTA2 GBP6 SOD2 NOD2 CD151 LTF GRIN3A SORT1 GBP1 ASGR2 CHMP5 ABLIM1 CCR2 SIGLEC5 AK4 FAM20A IFIT1 H4C8 LIN7A COBLL1 PNKD SIGLEC16 BATF2 KCNJ2 CHPT1 RAB24 SIPA1L2 GYG1 ASPRV1 GCH1 H2AJ AIM2 PASK EPB41L3 CLYBL SOCS3 PRRG4 GASK1B CACNA2D3 SPATS2L SMN1 APOL6 CD19 LAP3 ADM LIMK2 CEACAM8 TRIM69 MSRB3 SLC2A14 GM2A NLRC4 LHFPL2 GAS6 ID3 MYLK CD38 BPI GK ZNF438 LCK TRIM6 NAMPT GADD45G TYMP IFIH1 MCEMP1 PROS1 HPCAL4 IFIT5 CCR1 SLAMF8 LMNB1 ADCY3 MS4A1 GBP4 RSAD2 ADAM28 KLRB1 ACKR3 EPHA4 IFI6 STAT1 SMARCD3 OLIG1 EEIG1 TCN2 CREG1 LACTB WARS1 PARP14 AP5B1 MGST1 PGLYRP1 SAMD14 P2RY10 APOL1 OSBPL10 LEPR CDK5RAP2 SELP FLNB SMCO4 GNG10 VPS9D1 H3C4 CARD16 IL1B BANK1 IL18RAP TMEM51 JAK2 CALHM6 HRK TNFAIP6 ZDHHC19 HPSE NELL2 XK IL18R1 ATF3 TREML1 DDX60L SAMD9L PFKFB3 CAMK2N1 IGF2BP3 ALAS2 FLVCR2 MCTP2 PMEPA1 RTP4 GPR84 PDCD1LG2 FCGBP CCR6 BCL6 FCRL3 TGM2 ASPHD2 IFI44L HERC5 FFAR2 TNFRSF25 FCRL2 GPR183 CTDSPL SH3BGRL2 C1QB S100A12 C9orf72 ANKRD22 DHRS9 YME1L1 NCR3 OSM CD36 C2 FYB1 IFIT2 C1QC VPREB3 GBP5 BST1 RHOT1 HOXA9 MEGF9 TLR8 C1QA CALD1 SUCNR1 OPLAH CD8B KLHDC8B FBXO6 FCMR TIMM10 CTTN SCARF1 DRC2 ADGRG3 GPR141 H2AC21 CNIH4 IFI35 HSPA6 APOL2 MARCO DDX60 ALPK1 H2AC20 IFIT3 IL15 MUC1 FCRLA ZNF540 OASL REPS2 CR1 DHRS12 STEAP4 CXCL10 CREB5 CAMP HCAR2 SYTL4 CRISPLD2 CACNA1E PF4V1 MCTP1 LPCAT2 EPG5 VNN2 SELENOM CD79A LCN2 LY6E CA4 PLSCR1 SCO2 P2RY14 TCF7 FPR2 NAIP SH2D1B USP32 SNX10 CLIC3 MT1G STX11 LRRK2 IRF7 CLEC4D IL23A KLHL3 CFB BACH2 PDE9A CACNA1I CD96 SHISAL2A HP CMPK2 LILRA5 ANO9 XAF1 HCAR3 TLR5 EBF1 ARG1 TNFSF13B SULT1B1 HIP1R HNMT PSTPIP2 ST3GAL4 TMT1B RNF213 PARP9 ALDH1A1 PLOD2 OAS1 PSG3 TNFSF10 TMEM140 IFITM3 MMP9 PFKFB2 FRMD3 IFI44 CASP4 GUCY1A1 DUSP3 SLC22A4 DISC1 AFF3 TGFA AQP10 FCGR1A EPSTI1 SOCS1 IL1RN UBE2L6 TLR4 AXIN2 IRAK3 VNN1 TIFA ABCB1 H2BC21 LRRN3 MTHFD2 DYSF ETV7
